Paper: PMC7789352
Gene lists read by software from the paper's tables and supplementary files (Rummagene). Names were converted to human gene symbols, whatever the organism studied; row order is not kept.

Column: 12935_2020_1731_MOESM1_ESM.docx-1-Gene
Caption: The clinicopathological data from 58 patients are shown in Table **1**  Additional file 1: Tables S1 to S8
Genes (321): ABL1, ABL2, ACVR1B, ADGRA2, AKT1, ALK, ALOX12B, AMER1, ANKRD11, APC, AR, ARID1A, ARID1B, ARID2, ARID5B, ASXL1, ASXL2, ATM, ATR, ATRX, AURKB, AXIN1, B2M, BACH1, BAP1, BCL10, BCL2L1, BCL6, BCOR, BCORL1, BLM, BRAF, BRCA1, BRCA2, BRD4, BRIP1, CARD11, CASP8, CCND1, CCND2, CCND3, CCNE1, CD79A, CD79B, CDK12, CDK4, CDK6, CDKN1A, CDKN1B, CDKN1C, CDKN2A, CDKN2B, CEBPA, CHD1, CHD2, CHD4, CHEK1, CHEK2, CIC, CREBBP, CRLF2, CSF1R, CSF3R, CTCF, CTNNB1, CUL3, CUL4B, CXCR4, CYLD, DAXX, DDR2, DIS3, DNAJB1, DNMT3B, DOT1L, EGFR, EMSY, EP300, EPHA2, EPHA3, EPHA5, EPHA7, EPHB1, ERBB2, ERBB3, ERBB4, ERCC1, ERCC2, ERCC4, ERRFI1, EWSR1, FANCA, FANCD2, FANCE, FANCF, FANCI, FANCL, FAT1, FAT3, FBXW7, FGF12, FGF19, FGF3, FGF4, FGFR1, FGFR2, FGFR3, FGFR4, FH, FLT1, FLT3, FLT4, FOXA1, FOXP1, FUBP1, GALNT12, GATA2, GATA3, GLI1, GNA11, GNA13, GNAQ, GNAS, GREM1, GRIN2A, H1-2, H3-3A, H3-5, H3C11, H3C12, H3C6, HGF, HNF1A, HNF1B, HRAS, HSP90AA1, IDH1, IGF1R, IGF2, IKZF1, INHBA, INPP4A, INPP4B, INSR, IRS1, IRS2, JAK1, JAK2, JAK3, JUN, KAT6A, KDM5A, KDM5C, KDM6A, KDR, KEAP1, KIT, KMT2A, KMT2C, KMT2D, KRAS, LATS1, LATS2, LRP1B, MAGI2, MAP2K2, MAP3K1, MAP3K13, MAX, MCL1, MDM2, MDM4, MED12, MEF2B, MET, MLH1, MLH3, MPL, MRE11, MSH2, MSH3, MSH6, MST1, MST1R, MTOR, MUTYH, MYC, NBN, NCOA3, NCOR1, NEB, NF1, NF2, NFE2L2, NFKBIA, NOTCH1, NOTCH2, NOTCH3, NOTCH4, NR4A3, NRAS, NSD1, NTHL1, NTRK1, NTRK2, NTRK3, NUP93, PAK1, PAK5, PALB2, PARP3, PARP4, PAX5, PBRM1, PDGFRA, PDGFRB, PGR, PIK3C2B, PIK3C2G, PIK3C3, PIK3CA, PIK3CB, PIK3CD, PIK3CG, PIK3R2, PLCG2, PMS1, PMS2, POLD1, POLE, POM121L12, PPP2R1A, PPP6C, PRDM1, PREX2, PRKAR1A, PRKDC, PRKN, PTCH1, PTEN, PTK2, PTPN11, PTPRD, PTPRS, PTPRT, RAC1, RAD50, RAD51, RAD51C, RAD51D, RAD52, RAD54L, RAF1, RANBP2, RARA, RASA1, RB1, RBM10, RECQL4, RET, RHOA, RICTOR, RIT1, RNF43, ROS1, RPTOR, RUNX1, RUNX1T1, SDHAF2, SDHB, SDHC, SETD2, SF3B1, SH2B3, SLX4, SMAD2, SMARCA4, SMARCB1, SMARCD1, SMO, SOX10, SOX2, SOX9, SPEN, SPTA1, SRC, STAG2, STAT3, STAT5B, SYK, TACC3, TAF1, TBX3, TCF3, TENT5C, TERT, TET1, TET2, TGFBR2, TIPARP, TMPRSS2, TNFAIP3, TNFRSF14, TNFSF11, TOP1, TP53, TP63, TRAF2, TRRAP, TSC1, TSC2, U2AF1, VEGFA, WRN, WT1, XIAP, XPO1, ZFHX3, ZNF217, ZNF703, ZNRF3

Column: 12935_2020_1731_MOESM1_ESM.docx-2-Gene; 12935_2020_1731_MOESM1_ESM.docx-3-Gene; 12935_2020_1731_MOESM1_ESM.docx-4-Gene
Caption: The clinicopathological data from 58 patients are shown in Table **1**  Additional file 1: Tables S1 to S8
Genes (324): ABL1, ABL2, ACVR1B, ADGRA2, AKT1, ALK, ALOX12B, AMER1, ANKRD11, APC, AR, ARID1A, ARID1B, ARID2, ARID5B, ASXL1, ASXL2, ATM, ATR, ATRX, AURKB, AXIN1, B2M, BACH1, BAP1, BCL10, BCL2L1, BCL6, BCOR, BCORL1, BLM, BRAF, BRCA1, BRCA2, BRD4, BRIP1, CARD11, CASP8, CCND1, CCND2, CCND3, CCNE1, CD79A, CD79B, CDK12, CDK4, CDK6, CDKN1A, CDKN1B, CDKN1C, CDKN2A, CDKN2B, CEBPA, CHD1, CHD2, CHD4, CHEK1, CHEK2, CIC, CREBBP, CRLF2, CSF1R, CSF3R, CTCF, CTNNB1, CUL3, CUL4B, CXCR4, CYLD, DAXX, DDR2, DIS3, DNAJB1, DNMT3B, DOT1L, EGFR, EMSY, EP300, EPHA2, EPHA3, EPHA5, EPHA7, EPHB1, ERBB2, ERBB3, ERBB4, ERCC1, ERCC2, ERCC4, ERRFI1, EWSR1, FANCA, FANCD2, FANCE, FANCF, FANCI, FANCL, FAT1, FAT3, FBXW7, FGF12, FGF19, FGF3, FGF4, FGFR1, FGFR2, FGFR3, FGFR4, FH, FLT1, FLT3, FLT4, FOXA1, FOXP1, FUBP1, GALNT12, GATA2, GATA3, GLI1, GNA11, GNA13, GNAQ, GNAS, GREM1, GRIN2A, H1-2, H3-3A, H3-5, H3C11, H3C12, H3C6, HGF, HNF1A, HNF1B, HRAS, HSP90AA1, IDH1, IGF1R, IGF2, IKZF1, INHBA, INPP4A, INPP4B, INSR, IRS1, IRS2, JAK1, JAK2, JAK3, JUN, KAT6A, KDM5A, KDM5C, KDM6A, KDR, KEAP1, KIT, KMT2A, KMT2C, KMT2D, KRAS, LATS1, LATS2, LRP1B, MAGI2, MAP2K2, MAP3K1, MAP3K13, MAX, MCL1, MDM2, MDM4, MED12, MEF2B, MET, MLH1, MLH3, MPL, MRE11, MSH2, MSH3, MSH6, MST1, MST1R, MTOR, MUTYH, MYC, NBN, NCOA3, NCOR1, NEB, NF1, NF2, NFE2L2, NFKBIA, NOTCH1, NOTCH2, NOTCH3, NOTCH4, NR4A3, NRAS, NSD1, NTHL1, NTRK1, NTRK2, NTRK3, NUP93, PAK1, PAK5, PALB2, PARP3, PARP4, PAX5, PBRM1, PDGFRA, PDGFRB, PGR, PIK3C2B, PIK3C2G, PIK3C3, PIK3CA, PIK3CB, PIK3CD, PIK3CG, PIK3R2, PLCG2, PMS1, PMS2, POLD1, POLE, POM121L12, PPP2R1A, PPP6C, PRDM1, PREX2, PRKAR1A, PRKDC, PRKN, PTCH1, PTEN, PTK2, PTPN11, PTPRD, PTPRS, PTPRT, RAC1, RAD50, RAD51, RAD51C, RAD51D, RAD52, RAD54L, RAF1, RANBP2, RARA, RASA1, RB1, RBM10, RECQL4, RET, RHOA, RICTOR, RIT1, RNF43, ROS1, RPTOR, RUNX1, RUNX1T1, SDHAF2, SDHB, SDHC, SETD2, SF3B1, SH2B3, SLX4, SMAD2, SMARCA4, SMARCB1, SMARCD1, SMO, SOX10, SOX2, SOX9, SPEN, SPTA1, SRC, STAG2, STAT3, STAT5B, STK40, SUFU, SYK, TACC3, TAF1, TBX3, TCF3, TENT5C, TERT, TET1, TET2, TGFBR2, TIPARP, TMPRSS2, TNFAIP3, TNFRSF14, TNFSF11, TOP1, TP53, TP63, TRAF2, TRRAP, TSC1, TSC2, U2AF1, VEGFA, WRN, WT1, XIAP, XPO1, ZBTB2, ZFHX3, ZNF217, ZNF703, ZNRF3

Column: 12935_2020_1731_MOESM1_ESM.docx-5-Gene
Caption: The clinicopathological data from 58 patients are shown in Table **1**  Additional file 1: Tables S1 to S8
Genes (11): EPHB1, FGF12, FGFR1, GATA3, KDM6A, MLH1, MTOR, NEB, PALB2, RAF1, SDHC

Column: 12935_2020_1731_MOESM1_ESM.docx-7-ATM
Caption: The clinicopathological data from 58 patients are shown in Table **1**  Additional file 1: Tables S1 to S8
Genes (5): CUL4A, FANCC, MSH3, PMS2, RAD54L

Column: 12935_2020_1731_MOESM1_ESM.docx-7-ATR
Caption: The clinicopathological data from 58 patients are shown in Table **1**  Additional file 1: Tables S1 to S8
Genes (5): ERCC1, FANCD2, MSH6, POLD1, RECQL4

Column: 12935_2020_1731_MOESM1_ESM.docx-7-ATRX
Caption: The clinicopathological data from 58 patients are shown in Table **1**  Additional file 1: Tables S1 to S8
Genes (5): ERCC2, FANCE, MUTYH, POLE, RPA1

Column: 12935_2020_1731_MOESM1_ESM.docx-7-BARD1
Caption: The clinicopathological data from 58 patients are shown in Table **1**  Additional file 1: Tables S1 to S8
Genes (5): ERCC3, FANCF, NBN, PRKDC, SLX4

Column: 12935_2020_1731_MOESM1_ESM.docx-7-BLM
Caption: The clinicopathological data from 58 patients are shown in Table **1**  Additional file 1: Tables S1 to S8
Genes (5): FANCG, FANCI, NTHL1, PTEN, SMARCA4

Column: 12935_2020_1731_MOESM1_ESM.docx-7-BRCA1
Caption: The clinicopathological data from 58 patients are shown in Table **1**  Additional file 1: Tables S1 to S8
Genes (5): FANCL, IDH1, PALB2, RAD50, TP53

Column: 12935_2020_1731_MOESM1_ESM.docx-7-BRCA2
Caption: The clinicopathological data from 58 patients are shown in Table **1**  Additional file 1: Tables S1 to S8
Genes (5): FANCM, MDC1, PARP1, RAD51, WRN

Column: 12935_2020_1731_MOESM1_ESM.docx-7-BRIP1
Caption: The clinicopathological data from 58 patients are shown in Table **1**  Additional file 1: Tables S1 to S8
Genes (5): ERCC4, MLH1, PARP2, RAD51B, XRCC2

Column: 12935_2020_1731_MOESM1_ESM.docx-7-CHEK1
Caption: The clinicopathological data from 58 patients are shown in Table **1**  Additional file 1: Tables S1 to S8
Genes (5): ERCC5, MLH3, PARP3, RAD51C, XRCC3

Column: 12935_2020_Article_1731.nxml--Gene
Caption: with recurrence. In all 58 cases, 18 genes were significantly correlated with recurrence (Table **2**)  Univariate analysis of genetic mutations and recurrence survival rateNEBMLH1CDKN1BFGF12NKX2_1RETSDHBTAF1EPHB1PIK3C3ZNF703PALB2GATA3FGFR1MAXSDHCMTORRAF1RECQL4SDHAF2
Genes (19): CDKN1B, EPHB1, FGF12, FGFR1, GATA3, MAX, MLH1, MTOR, NEB, PALB2, PIK3C3, RAF1, RECQL4, RET, SDHAF2, SDHB, SDHC, TAF1, ZNF703
